Paper: PMC6504099
Gene lists read by software from the paper's tables and supplementary files (Rummagene). Names were converted to human gene symbols, whatever the organism studied; row order is not kept.

Column: pcbi.1006842.s008.tsv--SymmGroup
Caption: chains in the analysis. The RepeatsDB benchmarking dataset and CE-Symm results are listed in **S3 Table**  Results on RepeatsDB reviewed entries.Tab-delimited file giving the 3495 entries, with annotations about the number of domains and the CE-Symm 2.0 results. Also available at https://raw.githubusercontent.com/rcsb/symmetry-benchmark/master/repeatsdb-lite/repeatsdb-benchmark.tsv.(TSV)  Click here for additional data file
Genes (9): C12orf57 C2 C3 C4A C5 C6 C7 DIO3 FUT1

Column: pcbi.1006842.s007.tsv--Group
Caption: annotations, is summarized in S1 Table. The benchmark dataset and results are available in **S2 Table**  Summary of results from running CE-Symm and RepeatsDB-lite on the 1007 SCOP domains of the benchmark.Tab-delimited file giving the symmetry and number of repeats found for each domain. Also available at https://raw.githubusercontent.com/rcsb/symmetry-benchmark/master/domain_symm_benchmark/domain_symm_benchmark_results.tsv.(TSV)  Click here for additional data file
Genes (11): C2 C3 C4A C5 C6 C7 DIO2 DIO3 H1-0 MAB21L3 RLN2

Column: pcbi.1006842.s007.tsv--CESymmSymmGroup
Genes (9): C2 C3 C4A C5 C6 C7 DIO2 DIO3 FUT1
